Source: Rummagene, which extracts columns of genes from supplementary tables. Genes are given as human symbols even where the study used another organism, and not in the table's order.

Genes (48): APOA4 RGS16 JUNB AURKA RHOB LCN2 PLSCR1 CDKN1A OMD CCN2 CIDEA TES ATF3 IGFBP1 PLK3 CCNB1 PNPLA3 GADD45A ANLN SMOC2 NUPR1 DUSP6 COL4A1 PIM3 BHLHE40 CENPA BEX2 SLPI NEDD9 GDF15 CXCL1 RBP1 SOCS3 CDC20 LPL CD63 TFF3 IER3 CCN1 MT2A ETS2 NID1 DUSP1 BIRC5 FGF21 TNFRSF12A RHOC CD14
Column: v1.xml-Table_2-Symbol

Genes (23): CSAD SRP9 NUDT6 CYP7A1 TOMM22 IL6ST CAPN8 ERCC5 NDUFB10 CTSC DBP TRIM33 UAP1 CCNG2 HSD3B2 BCKDHB ACP3 NNMT ADH7 PRDX2 ARL3 RPGRIP1 RNASE4
Column: v1.xml-Table_3-Symbol

Paper: PMC2920224
